Paper: PMC11276370
Source: Rummagene, which extracts columns of genes from supplementary tables. Genes are given as human symbols even where the study used another organism, and not in the table's order.

Column: cimb-46-00447.nxml-Table_1-Primer_Name
Genes (5): GAPDH, ATG5, ULK1, MAP1LC3B, BECN1

Column: cimb-46-00447.nxml-Table_5-mRNA_Correlation_Analysis_R; cimb-46-00447.nxml-Table_6-mRNA_Expression_Change_in_CRC
Genes (5): MAP1LC3B, ATG10, ATG5, ATG13, ATG14
